Paper: PMC9728468
Gene lists read by software from the paper's tables and supplementary files (Rummagene). Names were converted to human gene symbols, whatever the organism studied; row order is not kept.

Column: KRNB_A_2152978_SM5385.docx-0-Target
Caption: Supplemental Material  Click here for additional data file
Genes (36): ZEB2, IDO1, TLR3, ZEB1, IFNAR2, VSIR, IFNB1, CD274, MX1, VTCN1, IFNL3, CD47, IFIH1, CLEC4G, IL10RB, LGALS3, LGALS9, CD86, HLA-DPA1, IFNL2, TNFSF9, CD80, HLA-A, GAPDH, COL3A1, TNFRSF14, CD276, EIF2AK2, ICOSLG, PDCD1LG2, CD40, IFNAR1, OAS1, TNFSF4, RIGI, HMGB1
